Gene lists read by software from the paper's tables and supplementary files (Rummagene). Names were converted to human gene symbols, whatever the organism studied; row order is not kept.

Genes (33): ALPK2, APC, ARID2, BRAF, CARD11, CDKN2A, COL5A1, CUX1, DMD, EGFR, EP300, EPHA7, ERBB4, FAT1, FGFR2, FLT1, FLT4, GATA3, HERC1, MSH4, NF1, NOTCH3, NRAS, PDGFRA, PLCG2, PRKDC, RAC1, ROS1, RPTOR, SETD2, TBX3, TRRAP, ZFHX3
Column: 41698_2025_1230_MOESM1_ESM.pdf-8-CARD11

Genes (32): BCORL1, BRCA2, CREBBP, CSF1R, CUX1, DNER, EPHA3, FLT1, GLI1, GRIN2A, IL7R, KDR, KEL, KMT2C, KMT2D, LRP1B, MET, MTOR, MYOCD, NF1, NOTCH1, NOTCH4, NRAS, NTRK3, POLE, PTPRD, REL, RICTOR, RUNX1T1, SF3B1, TERT, TP53
Column: 41698_2025_1230_MOESM1_ESM.pdf-168-KMT2A

Paper: PMC12877020
